Paper: PMC1904267
Source: Rummagene, which extracts columns of genes from supplementary tables. Genes are given as human symbols even where the study used another organism, and not in the table's order.

Column: nar_gkm187_nar-00013-s-2007-File012.xls-Sheet1-Unnamed_1
Caption: [Supplementary Material]
Genes (19): MAGED2, PDE4B, HNRNPK, GPI, SRRM2, NR1H3, MAPK3, ABLIM1, SNCA, EPHB4, NPM1, PPP1R2, GIT2, CLTCL1, CDC25B, CCND3, ARID4A, SCAMP3, TRPV4

Column: nar_gkm187_nar-00013-s-2007-File008.xls-Sheet1-Supplementary_Table_C_Validated_Human_PASE_predictions
Caption: [Supplementary Material]
Genes (253): RBMS1, EIF3C, MAP4K4, SORBS1, PHLDB1, MDM2, DPP3, PTPA, PDE9A, PHF20L1, CADM3, CAMK2B, LTAP1, ACOT8, SEMA6D, TAB3, CTNNA3, SEC31A, MATCAP2, CD58, NRXN3, PBRM1, CDCA7, TBC1D32, GOLM2, RAPGEF1, COL11A1, WDFY3, CBFB, TTC8, DPF2, PPP1R17, TRIM46, FN1, TPT1, EXOSC3, RANBP17, COL11A2, LRP1, PLA2G6, ANK1, SUN1, TNK2, MINK1, NOS1, DENND2B, UNC5C, EIF4G3, LSAMP, FLVCR2, PLAT, ASPH, EDN3, CLEC16A, ANK3, BAG6, IMPDH2, ICA1, MEF2A, NCOA2, NFASC, MYO19, CEP350, MYBPC1, ARFIP1, HIP1, ADCYAP1R1, ADAM15, HAS3, EXTL3, ASIC4, LRRFIP1, TPD52L2, CD44, ESR1, GRK4, BRCA1, MAPK10, ANKHD1-EIF4EBP3, SPAG9, TP63, PAK3, MAPK14, ATXN2, VASP, RGS3, BRD8, LRRFIP2, RUNX3, ESCO1, SNX1, FOXN3, ATXN2L, PMS1, SATB1, GALT, PPHLN1, TULP4, FIP1L1, ITGA6, TTBK1, ADD2, CREB5, MYH9, SLC25A12, SMOX, MRPL52, NEBL, TCF12, OSER1, GPM6B, HNRNPD, ARID1B, SGSM3, RARA, ZNF451, CD8A, OSBPL5, USF2, LARP4, PPIE, NTRK3, CAPRIN2, DDR1, SMARCA2, SMN1, NUMB, EPB41, ITGB1BP1, PHF12, LRRC75A, MACF1, USP14, SPEN, SRSF10, TAF9, CUX1, KDM2B, PCDH1, ERG, PLOD2, AKR7L, FUT8, ABI1, RGPD5, SEMA6C, PLEKHA6, CALCOCO1, GRIN1, MYLK, COL13A1, ETS2, DAZ4, SYNPR, CD22, MSI1, TRABD, ANKS1B, DPF3, NOVA1, KCNH1, PLAUR, ERC1, NF2, BACE2, ZFYVE9, PEX5L, ATE1, MBNL1, NPAS3, LHX6, TTN, PRDM10, RECQL5, MDN1, CEACAM1, ERBIN, YAP1, TJP2, COLQ, PPP2R1B, SBF1, UTY, GIT2, ZNF207, DPH6, RNF38, GRB10, GABRA2, DRC10, BBX, MARF1, CRYGN, EZH2, CSPP1, RCHY1, PCOLCE, DOLPP1, AGAP1, SYNRG, ZFP64, PCM1, NT5C1B, RAI14, ABI3BP, NOTCH3, MOB4, MITF, ZNF280C, VPS8, DUSP6, MTMR6, GTF2I, SYNE2, CREM, APP, PATZ1, NF1, MYO5A, ADAM22, VLDLR, OXSR1, FKBP6, MIA2, SUMO2, PCDH7, ART3, CIT, RREB1, HM13, SEZ6L, COQ9, POLDIP3, HFE, SYNE1, MOBP, AFG2B, NOL6, BTN3A2, ZMYND8, CEP290, DMD, DAZ2, PSG9, WDR1, PTPRD, ACLY, QTMAN, SMG6, CD79B, STXBP5, MYB, NSFL1C

Column: nar_gkm187_nar-00013-s-2007-File018.xls-Sheet1-Unnamed_1
Caption: [Supplementary Material]
Genes (21): CD58, RGPD5, KCNH1, ESR1, ITGA6, PAK3, CRYGN, RUNX3, PPP2R1B, WDFY3, RECQL5, OXSR1, QTMAN, LSAMP, PMS1, LRP1, UTY, VPS8, SNX1, MTMR6, CREB5

Column: gkm187.nxml--Gene_symbol
Caption: 26 (6.7%) with correctly predicted 5′ splice junctions that were validated using this approach (**Table 3**)  Twenty-six novel human exons with predicted interaction sites confirmed by cloning and sequencingKCNH1VPS8CRYGNCD58PLEKHA6ANKS1A/ODINESR1ITGA6MGC26733SNX1MTMR6RGPD5LRP1UTYPMS1CREB5RECQL5PAK3GTDC1LSAMPPPP2R1BWDFY3RPS6KC1OSR1/OXSR1RUNX3
Genes (22): CREB5, RPS6KC1, PPP2R1B, SNX1, PMS1, LRP1, WDFY3, RECQL5, VPS8, RUNX3, LSAMP, RGPD5, QTMAN, UTY, KCNH1, ITGA6, ESR1, CD58, PLEKHA6, MTMR6, CRYGN, PAK3
